Paper: PMC5649615
Gene lists read by software from the paper's tables and supplementary files (Rummagene). Names were converted to human gene symbols, whatever the organism studied; row order is not kept.

Column: ol-14-04-4633.nxml--Unnamed_0
Caption: considered to be reliable. Fig. 3 shows representative results of the differential gene expression. **Table IV**  Twenty-one validated genes with differential expression in TP53 mutated versus non-mutated tumorsGene symbolCSTASFNDSC3GRHL1EPPK1PROM2ANXA8CLCA2SAMD9PRRG4DSPF2RL1S100A2MAST4JUPSCDTP63KRT6BB, Genes downregulated in TP53 mutated cancerSFRP4HMCN1MEST
Genes (22): ANXA8 CLCA2 CSTA DSC3 DSP EPPK1 F2RL1 GAPDH GRHL1 HMCN1 JUP KRT6B MAST4 MEST PROM2 PRRG4 S100A2 SAMD9 SCD SFN SFRP4 TP63

Column: ol-14-04-4633.nxml--A_Genes_upregulated_in_TP53_mutated_cancer
Genes (21): ANXA8 CLCA2 CSTA DSC3 DSP EPPK1 F2RL1 GRHL1 HMCN1 JUP KRT6B MAST4 MEST PROM2 PRRG4 S100A2 SAMD9 SCD SFN SFRP4 TP63
